Paper: PMC6700796
Gene lists read by software from the paper's tables and supplementary files (Rummagene). Names were converted to human gene symbols, whatever the organism studied; row order is not kept.

Column: 12917_2019_Article_2031.nxml--Gene; 12917_2019_2031_MOESM2_ESM.docx-0-Gene
Caption: (GPR41 and GPR43), cytokines (IL-1β, IL-6, TNF-α and IL-10), and chemokines (IL-8, CCL5 and CCL**2**)  mRNA expressions [rel. Copy number] of candidate genesTLR4GPR41GPR43IL-1αIL-1βIL-6TNF-αIL-8IL-10CCL5CCL20
Genes (7): CCL20 CCL5 FFAR2 FFAR3 IL10 IL6 TLR4
